Paper: PMC4666810
Source: Rummagene, which extracts columns of genes from supplementary tables. Genes are given as human symbols even where the study used another organism, and not in the table's order.

Column: v1.xml-Table_1-Protein
Genes (17): CEBPA, CEBPB, CEBPE, CREB1, CREBBP, CUL4A, EHMT2, JUN, MEIS1, MEIS2, NFKBIA, PBX1, PBX2, PBX3, PRMT5, SMAD4, STAT1
